Source: Rummagene, which extracts columns of genes from supplementary tables. Genes are given as human symbols even where the study used another organism, and not in the table's order.

Genes (6): AKR1C1, AKR1C2, AKR1C3, AKR1C4, SRD5A1, SRD5A2
Column: 1471-2407-3-9.nxml--cDNA

Paper: PMC154104
